Gene lists read by software from the paper's tables and supplementary files (Rummagene). Names were converted to human gene symbols, whatever the organism studied; row order is not kept.

Genes (6): CDX2, MLH1, MSH2, MSH6, MUC2, PMS2
Column: 40164_2026_855_MOESM2_ESM.xlsx-IHC-Unnamed_2

Paper: PMC13737822
